Paper: PMC9585911
Gene lists read by software from the paper's tables and supplementary files (Rummagene). Names were converted to human gene symbols, whatever the organism studied; row order is not kept.

Column: LSA-2022-01449_TableS2.xlsx-Table_S2-Unnamed_28
Genes (397): RPL14, UPF1, HSD17B12, RPL34, POLR1B, LYAR, PRKRA, DDX24, NOP16, LBR, TUBB, DDX39A, TBL2, EXOSC6, TNPO1, MYBBP1A, TRIM28, RRP9, KRI1, STAU2, ALDH18A1, RBBP6, EXOSC4, HSPA4, PRPF8, CDKN2AIP, ZBTB11, CSE1L, IRS4, CPSF1, DDX20, TRA2A, MRPS21, TBL3, RPS24, RPL15, EXOSC9, SURF6, EXOSC7, PLRG1, NVL, RPLP0, MSH2, CBX3, DCAF11, RPS11, SRP72, MEPCE, PRPF6, MRPL11, DHX9, YBX3, SMARCA5, BMS1, STT3B, POLR2B, MRPS26, RPL13, RRP1B, MARS1, NOP53, RPS16, ACOT7, RPL10A, RPL17, BOP1, XPO1, YTHDC2, FXR2, TECR, ZCCHC17, NOL9, DHX37, BRIX1, RPSA, HSPD1, HSPA1B, RPL27A, CCDC137, POLRMT, NUMA1, MTCH2, SLC25A6, DNAJC9, MCMBP, SMC2, SRSF2, ZNF346, SRRM2, RO60, HP1BP3, RRP1, MRPS18B, ELOA, PPAN, PRPF19, DDX56, PFKP, UTP20, TRMT6, SLC25A3, SRSF3, SSR4, BCLAF1, HNRNPA0, RRP8, WDR36, MAP4K4, MRPS22, CCT2, POLR1A, RPS3, ZFR, DHX57, ALYREF, PAK1IP1, SLC25A1, C8orf33, RBM15, ATXN10, RPL27, FTSJ3, RPL7, GRWD1, HSPA8, ZNF512, RPL36, NKRF, SEC11A, RPL12, CDC5L, WDR74, DDX23, VDAC1, MYO1B, GLYR1, RPL35, GCN1, KNOP1, TUFM, RRP15, CKAP5, DDX21, MAGED1, IPO7, POLR1E, FXR1, RCN2, RSL1D1, TOP2B, RBM34, BCAS2, RPL7A, TRIP13, EXOSC10, SNRNP70, SLC1A5, ZNF629, DDX54, WDR3, EXOSC8, AFG2A, PWP1, DHX33, BLM, DNAJA1, ARHGEF2, TEX10, RPS2, RPS5, SRSF5, ATP1A1, RFC1, XRN2, DDX27, DDX50, PGAM5, RPS9, RPLP2, HERC5, PBRM1, GNL3, RPS8, TMEM38B, NUCLEOLIN, NAT10, MRPS27, DHX30, NOC3L, RFC5, CHLSN, NOC2L, RPL29, RPL30, MRPS23, ZC3HAV1, GTPBP4, TUBB4B, MARK2, RPL5, SRP68, PES1, PDCD11, MOV10, SLX9, KPNB1, ERH, DDX18, MRPS5, PPP1CC, HSDL2, NFXL1, SRBD1, NOL6, COIL, ILF3, MAP7D1, SNRNP200, RPS7, SSB, RRS1, SRSF7, EBNA1BP2, AHCTF1, MRPS31, NMNAT1, RPL6, TUBB2B, YBX1, RPL18A, SRSF9, POLR1G, PELP1, IGF2BP3, BAZ1A, TMEM165, H1-10, FANCI, PUM3, DPM1, RBM19, TIMM50, RPS14, SLC3A2, RPS17, PABPC4, EIF6, RMP64, GTF3C3, TRMT1L, PCDH20, CEBPZ, EXOSC1, FMR1, HNRNPA1, LARP1, FAF2, STAU1, FASTKD4, RBM4, NIP7, USP36, PRPF3, RPL23A, KARS1, DDX10, NCLN, TOMM40, NOC4L, SRSF1, PRKDC, RPL19, URB1, SLC16A1, CHTOP, EXOSC3, PRPF4, TMEM70, TRMT2A, RBM28, RPF2, PABPC1, SFXN1, RPL24, EIF2B4, RPS26, PWP2, GPATCH4, TENT4B, UMPS, POP1, RPS6, TOE1, H2BC13, LARS1, ATAD3A, DDX52, IPO4, ELAVL1, TUBA1B, RRBP1, UNC45A, RPL13A, RPS3A, H1-4, AGK, TRA2B, ZCCHC9, TMEM33, RRP7A, PRP4K, TRMT61A, MSH6, ZC3H18, SRPK1, RPS21, YTHDF2, TIMM29, RDH11, TOP2A, NNT, HNRNPUL1, GNL2, RPL32, RFC3, KPNA2, GTF3C5, WDR18, NAP1L1, HNRNPR, ATAD3B, UPF3B, ILF2, RPS13, USP10, MRPS17, EXOSC2, RPL9, UTP18, NOP56, NCBP1, RPL8, SRRM1, RFC2, NUP205, MRPS15, DDX31, RBM39, YME1L1, ZNF638, BSG, HNRNPM, MTHFD2, QKI, EIF5B, RRP12, RPS18, POLR2H, RPS15A, ZNF768, MKI67, G3BP1, EXOSC5, PURA, WDR6, SARS2, EPRS1, REXO4, RPL18, SLC25A5, RPL10, RPL4, MCM4, RPL7L1, RPL21, RPS10, RPP30, CCT5, VDAC3, ABCF2, NPM1, TSPYL1, NOP58, FBL, SDAD1, MARK3, NIFK, THRAP3, IGF2BP1, MTREX, RPL35A, RPL26L1, RPL3, H1-2, GTF3C1, NOP2, LAS1L
